Gene lists read by software from the paper's tables and supplementary files (Rummagene). Names were converted to human gene symbols, whatever the organism studied; row order is not kept.

Genes (6): ARHGEF15, C5, C6, F5, GPANK1, MAB21L3
Column: ijerph-18-12200.nxml--Unnamed_0
Caption: Flow concept has all the notes within reach and in the appropriate positions (see **Table 3**)  Notes’ analysis by gStrings appScientific NotationC5D5E5F5G5A5B5C6

Paper: PMC8620392
